Gene lists read by software from the paper's tables and supplementary files (Rummagene). Names were converted to human gene symbols, whatever the organism studied; row order is not kept.

Genes (300): A2M, ABCG2, ACTG1, ACTN1, ACTN4, ADAM10, ADAM9, ADGRG6, AFM, AGT, AHSG, AKR1C3, ALB, ALDH9A1, AMY1A, ANGPTL4, ANPEP, ANXA6, APOA1, APOA2, APOA4, APOB, APOD, APOE, APOH, APP, APRT, ARHGAP18, AZGP1, B2M, B4GALT1, BTN1A1, C1QTNF1, C1RL, C4A, C4B, C4BPA, C7, C9, CA6, CALML5, CALU, CANT1, CAP1, CAPZA1, CAT, CCT3, CCT6A, CCT7, CCT8, CD14, CD36, CD59, CD81, CEL, CFB, CHI3L1, CHMP1B, CHMP2A, CHMP4B, CHRDL2, CIB1, CLIC1, CLU, CMPK1, CNDP2, CNP, COPA, CP, CRABP2, CSN1S1, CSN2, CSN3, CST3, CSTB, CTBS, CTSB, CTSC, CTSS, CTSZ, DAG1, DCXR, DDAH1, DDR1, DPM3, DPP7, DPYSL2, DPYSL3, DYNC1H1, EEF1D, EEF1G, EEF2, EFNA1, EGF, EHD4, EIF4A1, EIF5A, ENO1, ENTPD3, F2, FABP3, FAM3B, FAM3C, FASN, FAT2, FBLN1, FBP1, FDPS, FGA, FGFBP1, FKBP4, FOLR1, FSTL1, FUCA1, G6PD, GALE, GALNT2, GC, GDI2, GFPT1, GFUS, GLOD4, GM2A, GMDS, GMPPB, GNB1, GNG12, GPRC5B, GPT, GPX3, GRN, GSN, HAPLN3, HEBP1, HEXA, HEXB, HINT1, HP, HPX, HSP90AB1, HSPA6, HYOU1, IGFBP2, IGL, IL19, IST1, ITIH1, ITPR2, KARS1, KLK6, KNG1, LASP1, LDHB, LGALS3BP, LGMN, LPL, LPO, LRG1, LSR, LTA4H, LUM, LYZ, MAN1A1, MATN2, MFGE8, MGAT1, MIF, MRC1, MUC1, MYL6, NHERF1, NPC2, NPNT, NUCB1, OLAH, ORM2, OS9, P4HB, PA2G4, PABPC1, PCBP1, PCMT1, PFKL, PFN1, PGD, PGM1, PIGR, PLEC, PLG, PLIN3, PLOD1, PLTP, PODXL, PPIC, PRDX1, PRKCSH, PRPS2, PRSS8, PSAP, PSMA2, PSMA3, PSMA5, PSMA6, PSMB6, PSMC2, PSMD13, PSME1, PSME2, PTGR1, PTHLH, PTPRF, PYGB, PYGL, RAB10, RAB18, RAB1A, RAB40B, RAB5B, RAB6A, RALB, RAP1B, RARS1, RBP4, RDX, RNASET2, RNPC3, RNPEP, RPL10A, RPL13, RPL15, RPL28, RPL4, RPL5, RPL6, RPL7, RPLP2, RPS11, RPS16, RPS18, RPS3, RPS3A, RPS4X, RPS5, RPS6, RPS8, RPS9, RRBP1, S100A1, S100A16, SCPEP1, SDC2, SDCBP, SDF4, SELENOP, SERPINA1, SERPINA3, SERPINC1, SERPINF1, SERPINF2, SERPING1, SFN, SIL1, SLC38A10, SMPDL3B, SNAP23, SND1, SOSTDC1, SPINT1, STOM, STXBP1, STXBP2, SULF2, TAGLN2, TALDO1, TBCA, TCN1, TCP1, TGOLN2, THBS1, TIMP1, TLR2, TMSB10, TNFRSF11B, TNFSF10, TPM1, TPT1, TSN, UGP2, VAT1, VTN, VWA1, WARS1, WDR1, WWC1, XDH, YKT6, YWHAG, YWHAH, YWHAQ, YWHAZ
Column: 41598_2024_58127_MOESM2_ESM.xlsx-Supplementary_Table_S1-Unnamed_5

Genes (34): APOA1, APOE, BTN1A1, CEL, CHRDL2, CLU, CSN1S1, CSN2, CSN3, F2, FASN, FGA, FGFBP1, FGG, GFPT1, GPRC5B, LPL, LPO, LSR, MARCKS, MUC1, NHERF1, PIGR, PLIN3, PODXL, PTHLH, QSOX1, RDX, SAA1, SDC2, SNAP23, SORT1, VAT1, YKT6
Column: 41598_2024_58127_MOESM4_ESM.xlsx-Supplementary_Table_S4-Unnamed_4

Paper: PMC10981717
